Source: Rummagene, which extracts columns of genes from supplementary tables. Genes are given as human symbols even where the study used another organism, and not in the table's order.

Genes (5): ABCA4, APOE, CFH, CGREF1, FGF2
Column: v1.xml-Table_2-Unnamed_0; v1.xml-Table_3-Unnamed_0

Paper: PMC5745031
